Paper: PMC11614739 (part 3 of 3)
Gene lists read by software from the paper's tables and supplementary files (Rummagene). Names were converted to human gene symbols, whatever the organism studied; row order is not kept.

Column: 41593_2024_1791_MOESM8_ESM.xlsx-astMic-Top_genes_of_interest
Genes (10): SYK, INPP5D, PTPRC, HDAC9, SPP1, FMN1, MEF2C, MEF2A, TBXAS1, GRID2

Column: 41593_2024_1791_MOESM8_ESM.xlsx-astR0-gene_1
Genes (358): PTMA, SPARCL1, EPB41L4A, DNAJB1, XYLT1, RTN1, STXBP5L, DAAM1, SLC1A2, EHBP1, HIP1R, VEGFA, NFASC, AKAP6, TMEM108, AMER2, GLCCI1, CEP126, SEMA6A, PTN, ROBO2, SAMD4A, MT-ND3, HMBOX1, LPAR1, HS6ST3, WIF1, LRRTM4, MYRIP, TNRC6A, KCND2, IQCM, CPEB2, GSN, UPP2, TXNRD1, MYO10, BCAN, CACNA1C, ST8SIA1, KCNIP1, EGF, OLFM1, MAPK4, PGCKA1, HAP1, ELOVL5, DCHS2, KCTD8, LRMDA, BICC1, FRMD5, LMNTD1, NDRG2, NCKAP5, ANGPTL4, CP, MPPED2, MGST1, LHX2, MERTK, AGBL1, PPFIA2, BACH2, GPC6, RBMS3, CKB, DNER, IFRD1, FGFR2, KLHL13, PTPRG, KLHL32, HSPD1, SEC14L1, DACH1, ADGRG1, CREB5, DLC1, GLUL, RALGAPA2, FREM2, FBXO32, MAOB, MT-CYB, TNC, ANOS1, HSP90AB1, AGT, ADAM23, PLA2G4C, PTCH1, AGBL4, ADAMTS17, PDE1C, PLCL1, UTRN, NACC2, MAP4, VCAN, PRRX1, NTNG1, LRRC4C, MCC, SPOCK1, GRK3, GFRA1, MT2A, RARB, ID2, ME1, SPON1, COX7C, GLIS3, MT-ATP6, FRMPD4, RGS7, ANGPT1, PLEKHA6, NPNT, MT1X, ITPRID2, CABLES1, RGS20, PLCE1, MT-ND1, C2CD2, HSPA1A, SERPINE2, NCAN, OSBPL3, MAML2, P3H2, GRM3, CADM1, UGP2, SLC6A1, TMT1A, FBXL2, CFAP54, COLGALT2, SNTB1, PLPP1, CXCL14, DPP6, PIP5K1B, BSG, CDH10, PDGFRB, VAV3, SCN1A, UBC, SLC9A9, FGFR3, ADGRB1, CALN1, NLGN4X, RAPGEF3, ALDH1A1, EPB41L2, PTPN13, PREX2, GALNT17, MCF2L2, MT-CO2, STXBP6, ABI3BP, MT1E, PARD3, CD44, DIO2, IMMP2L, HSPH1, SHTN1, LAMC1, DGKD, SPRED1, MT-ND4, HS3ST5, EFR3B, ATP1B2, TFRC, NLGN1, TBC1D4, CST3, TPD52L1, MOB3B, COLEC12, ST6GAL1, SORBS1, ADAM33, PSD2, EMID1, NRP1, MAML3, ENHO, RNF19A, GUCY1A1, TRIL, HTRA1, FRMD4A, ALPK1, RASGEF1B, SEMA3B, OTUD7A, GPR37L1, LYST, GPRC5B, COL11A1, FBXO42, DGKZ, REV3L, BCL6, WDFY2, RNF182, MT1G, RNPC3, POU6F2, SPATA13, ESRRG, COL21A1, HSPA1B, ERBIN, GAPDH, S100B, GJB6, JAZF1, NRXN3, BICD1, COL24A1, PCLO, MT-ND2, TUSC3, SH3RF1, FTH1, RHBDL3, PPP1R3C, SYNPO2, HYDIN, JARID2, MT-CO3, ATP2C1, GPAM, ROR1, NTM, PLEKHA5, TANC1, MT3, SLC6A11, C3, GRIP1, TMTC1, NRP2, FIGN, NEBL, ATP5F1E, ARHGAP24, NRXN1, BRINP2, ARHGEF3, TSPAN7, ATL2, NEK11, GRIA2, CHST11, MT1F, SOX6, CNTNAP3B, CRYAB, BRINP3, ATP1A2, ABCC3, GPC5, SEMA3D, RBFOX1, TSHZ2, MEIKIN, CAMK4, LAMA2, CADM2, KITLG, SRI, SCG3, APP, DDIT4, EGFR, PDK4, NKAIN3, CAMK2G, ZNF98, SRGAP3, FGF1, ADGRB3, MT-CO1, CCDC3, PLOD2, FLRT2, HOPX, DNAH9, SERPINI2, PCED1B, ADAMTS9, PLXDC2, PCDH7, RERG, TTLL7, PTPRD, EPB41, CAP2, ABCD2, EPHA6, CHSY3, HSP90AA1, MAP1B, ROCK2, SLCO1C1, ASPNAT, HPSE2, LRRC8C, CPEB1, PAM, SLC24A4, ACSL6, SGCD, WDR49, SHISA9, STK32A, KIAA1217, MT1M, SIPA1L1, DCLK1, ATP5ME, RORB, PALLD, CNKSR2, CAB39L, GMPR, TTYH1, RFTN1, PDE4DIP, SLC4A4, CAMK2D, PACRG, SHISA6, APOE, EFEMP1, ADCY2, SLC24A3, UQCRB, SLC7A11, ATP2B2, KCNQ3, DDAH1, MAPRE2, FAP, LDHB, GRIN2C, LAMA4

Column: 41593_2024_1791_MOESM8_ESM.xlsx-astR0-Top_genes_of_interest
Genes (10): C3, EGF, CREB5, COL21A1, SLC7A11, PLCE1, CACNA1C, FAP, LAMA2, MAP1B

Column: 41593_2024_1791_MOESM8_ESM.xlsx-astR1-gene_1
Genes (875): HPSE2, LRP1, RGS7, STXBP6, CHST9, RNF144B, CHST11, SLC15A2, SMOC1, KIF21A, SNED1, CDH20, GPR37L1, UBC, PDZRN3, SALL3, ADCY2, CTBP2, FLNA, YOD1, AHNAK, GAN, ZBTB7C, PID1, NEK11, GYG2, BNIP3L, CDH10, GRIP1, NOL4, MOB3B, GMPR, RBPMS, TJP2, S100A6, MT-CYB, RAPGEF3, MT-CO1, TMEM232, CNTN1, TENM2, ME1, GALNT10, HYDIN, NALCN, PGCKA1, PAGR1, PDE7B, KCNE4, SERPINA3, SWAP70, EGF, KLHL32, MGST1, IFITM3, SERPINH1, TUBA1A, PLCL1, PDE1C, PPP2R2B, MAPT, ABHD2, AQP1, ADRA1B, MGLL, GPAM, PREX2, GALNT3, SIDT1, MT-ND3, WNK2, MT-ND4, HS2ST1, ADCY8, AOPEP, SLC24A4, SYNE1, TENM4, ASXL3, CASK, KCNJ16, CCDC14, CDH2, SHISA6, BCKDHB, TNIK, TAB2, RPL8, PCDH9, CHN1, WDR17, LYN, SLC7A10, SEC14L1, PTPRZ1, LAMA1, KITLG, CHRDL1, MAP3K20, HSPB8, CDS1, SEL1L3, MAP2, GJA1, TMEM108, KIAA0319, RHPN1, DHRS3, TTN, CACNA1B, TIMP3, ADAMTSL3, CFAP54, ZFYVE28, CEP85L, CPEB4, GPSM2, SEC11C, BRINP2, KCNMA1, DPYSL3, EFEMP1, ETV5, CHST15, TTYH1, KCNQ3, ARHGAP39, NCEH1, HSPH1, CAST, ACSS1, TSC22D2, RORA, RPLP1, HEPACAM, NFIB, SHROOM3, ZFHX4, PDE4D, ZNF273, GINS3, CABCOCO1, GAPDH, SLC1A2, SYT9, BOC, CLASP2, GBP2, SLCO1C1, FOS, PLEKHA5, MTMR10, POFUT3, MT-ATP6, ABCC1, STK17B, ENHO, ERBIN, OGFRL1, DACH1, ATP2C1, ZNF704, DPP10, ACTN1, LYST, SLC22A15, PRPSAP1, L3MBTL4, GPR158, HSPB1, ITPKB, COL4A2, PRDM16, SLC35D4, GUCY1A1, TRIM2, OSBPL11, SLC13A3, CSRNP3, FAP, ARHGAP31, AP1S2, LRRN3, ZNF804B, SFMBT2, GLI2, ANGPT1, FAM184A, FLRT2, PRRT2, NALF1, MAST4, ABCD2, DYNC1I1, ARHGEF4, PAWR, ENTREP1, SCARA3, CPAMD8, ROBO1, GLIS3, RIMS1, WDR11, FGFR2, GRIA3, RAB31, STXBP5L, KREMEN1, SLC14A1, PLCD3, SLC35F1, NTM, DNER, ANTXR1, ARHGAP29, RALGAPA2, SPARC, ADAMTS10, EPB41L2, FGD4, RYR3, PCED1B, GPC5, NFAT5, RHBDL3, GASK1A, ZNRF3, ATP13A4, CTNNA2, BAZ2B, NCAN, RASL12, EXPH5, HSPA1A, C3, UNC80, GJB6, PDE8B, PIRT, MYLK, SNTB1, MLLT3, ARGLU1, WASF3, RPS27, LGR4, MT-CO3, ITGB4, KLF6, SLC30A10, HSPA1B, SLC13A5, DNAJB1, ASRGL1, GNA14, SPRED2, NAIP, CD44, ASTN2, PLOD2, NHS, ALDH1L1, HS3ST5, CKB, KAZN, ARHGEF12, CHD7, CYP4F12, MTHFD2L, CADM1, CYP4F3, DIO2, RHOJ, XKR6, CADPS, NFASC, EEF2K, RANBP3L, ATP1A2, SLC16A9, GALNT15, GLCCI1, MAGI1, SRPX, AEBP1, RGS20, NAMPT, P3H2, OSBPL1A, KCNN2, PITPNC1, AHCYL2, ASTN1, STK17A, PRKAG2, ABR, TMOD2, CNKSR2, FREM2, ARL17B, SLC1A3, SMTN, MYO6, PFKFB3, NEO1, BICD1, NACC2, EPHA5, CRYAB, UGP2, TPST1, ESRRG, HK2, CC2D2B, FRMD5, CHKA, BMPR1A, EPHB1, ADAM12, STOX1, FAS, SGK1, SLC22A23, CAP2, ANXA1, STXBP5, TSHZ2, CPE, MT-CO2, LRP8, ANKS1B, AQP4, FRMD4A, TMEM132E, ZNF83, SLC38A1, CTNNA3, EGLN3, FRMPD4, ATP9A, COL21A1, ANOS1, IQCJ-SCHIP1, STARD13, KNOP1, MYO1E, SMAD1, NDRG2, CEP170, GLUL, FGFR3, DNAJC1, PLCH1, MEF2C, SLC6A11, LRAT, CALCRL, EGFR, SNX31, ASPNAT, ENTPD1, SND1, OPHN1, NR3C2, C10orf90, ANGPTL4, OLFM1, C8orf34, KCND3, H3-3B, PRTG, IFRD1, MT1G, PRKCE, TANC1, MASP1, BAIAP3, ARHGEF3, COL5A3, VWA3B, PTCH1, SEMA6A, HILPDA, FGL1, ATP8A1, ST8SIA1, STIM2, JUN, RBFOX2, UNC5C, POC1B, FRMD6, USP24, PLCXD3, SLCO3A1, AMER2, PLIN5, STUM, KBTBD12, RASGEF1B, INPP4B, MIPOL1, ID3, SEPTIN7, IFI16, CXCL14, DDR2, PLXDC2, ANKFN1, TMT1A, CRIM1, NAV2, POU6F2, PRELID2, TTYH3, ABI3BP, ROR1, RAB7A, GNG7, ARHGAP6, USH1C, TRPM3, TLN2, IGFBP7, ACTN2, ACER3, EVA1C, MAP7, BAIAP2, SRGAP3, RGS9, CAMK4, MYO5C, ADGRB3, DGKB, CERS6, CPNE8, ADIRF, PAM, ERBB4, TNR, PGM2L1, WDR45, MED12L, FRY, PLEKHG1, SEMA3A, GEM, CDH23, PHACTR2, HNMT, IGFBP5, SAMD4A, SHC3, RPLP2, EEF1A1, ALK, ALDH1A1, ZFP36L1, SIPA1L2, BRINP3, SAMD11, ZSWIM6, PTAR1, APP, SYT14, ADORA2B, KCNIP1, PLCB1, ILDR2, PTPRJ, ITGB8, CPEB3, ACO2, GRAMD1B, F3, GPM6A, DSCAML1, SLC24A3, BNC2, DGKD, GRM3, LRRC3B, UGCG, ADM, SYNPO2, TRPV1, LRRC8C, SGCD, FAM227A, DOCK5, CMYA5, DCLK2, LRP4, FADS2, CFAP47, FBXL2, SEMA3D, EFNA5, ANKRD6, PCLO, ST6GAL1, TIMP2, CEP126, FAM168A, CACNA2D3, ELOVL5, JAK1, ZNF98, SLC44A1, NLGN4X, GBE1, HSP90AA1, SFXN5, MFGE8, MAGI2, VSIR, MAN1C1, PCDH7, DAAM2, DGKG, DGKZ, MAN1A1, SH3PXD2A, ATP1B2, MCC, DLC1, HS6ST3, CNN3, EPS15L1, DIXDC1, TNS3, ROBO2, EPN2, LDLRAD3, GABRA2, RORB, PLCB4, CYP2J2, ADAMTS17, LSAMP, ZMYND8, KIF6, SORCS2, ELL2, SCN1A, ENTREP2, ADAMTS9, FRMPD2, KIAA0232, HSPD1, BTD, INPP4A, VIM, MACROD2, TRIM22, RNF43, LAMA4, EPHA6, CSPG5, NTNG1, RERG, PARP8, ADGRL3, CLIP2, SPIRE1, OAF, PLCE1, SLC7A2, SYNE2, FAM20C, ZBTB16, COL23A1, PDGFRB, CHST6, SLC39A12, MOB1B, COL4A5, SPRED1, DAAM1, SCG3, DBI, ADGRG1, OSGIN2, HMGCLL1, CAMKMT, CACNB2, RPS15, SOX5, GRK3, ARHGAP10, MT-ND2, WIF1, TAFA1, PHYHD1, THSD1, SOD2, LDLR, CPEB1, PSMA1, ITSN1, CALD1, CD38, DCLK1, PLPP4, MYRIP, LGI4, ST6GALNAC5, PPFIA2, PTPRG, LPAR4, AKAP12, SMURF2, NEXMIF, PFKFB2, GADD45A, PSD3, DIPK1A, PIP5K1B, DPYD, LHX2, ZDHHC14, WDR49, DPP6, S100A10, CADM2, ACSL6, HVCN1, FBXO32, ECE1, MT-ND1, RNF19A, ZMAT3, RGMA, VCL, MSANTD4, CNTN3, MAP1B, GALNT13, ARRDC4, SERPINI2, SLC6A1, BICC1, PDK3, ABCA1, TCF7L1, CD47, PRR5, PAPLN, PIK3CB, GNG12, SH3BGR, DPYSL2, MYOF, KCNJ3, NFATC2, ITGAV, GABRB1, ADGRA3, IRS2, TNS1, AKAP7, ANKRD28, PRKG1, ALCAM, NMT1, SESTD1, STK32A, ASPH, ANO6, CTTN, MYO10, SH3RF1, CACNA1A, AKAP6, PLEC, SPAG1, EEPD1, NUPR1, HTRA1, HADHB, RPL37A, GRIN2A, SCML1, MMD2, PHF21B, TENM1, MARCHF3, DNAH7, SPECC1, CHD9, SLC9A9, CYB5B, RNF182, MED13L, GPD2, ARHGAP21, CARMIL1, HGF, CEMIP2, CDC42BPA, PRRX1, VAV3, FBN1, SDC2, MEIKIN, ABAT, TOX, MAP1LC3B2, RETREG1, HACD2, ST6GAL2, ARHGAP24, IL6ST, TRIM9, CEP350, KSR2, SLC4A4, PTPN9, S100B, GRAMD1C, IFI44L, OLFM2, LMNTD1, TSPAN7, ST6GALNAC3, RFTN1, KCTD8, NCKAP5, MERTK, PHLPP1, PIK3C2A, CTXND1, MAOB, ASAP2, CLDN10, B3GAT2, MATN2, TMEM184B, PPFIA1, LRRC4C, EPHA4, PTN, TNC, PTPN4, TMTC1, PRMT2, LMO3, CD63, GFPT2, RIPK2, TMEM132C, SORBS1, SMAD9, ADGRV1, SLC39A14, MEGF10, LAMA2, LRRTM4, SLC1A4, CD99, GFAP, PPP2CB, KCNJ10, STAMBPL1, ELOVL2, ELN, SMC5, PKIA, REPS1, RNF220, CRISPLD1, PGAM2, SORCS3, PDE3B, LRFN2, DNM3, LRP1B, MRAS, CABLES1, ETV1, FAM171B, RFX4, SLITRK5, KCND2, NAV1, CABIN1, HRH1, EFR3A, LRRC1, LIMCH1, HOPX, MT1X, SLC2A12, RTN1, FXYD6, PLD5, OSBPL6, KCNN3, CALN1, ALDH7A1, ID2, SLC2A3, RAB11A, NRP1, PTGES3, SDCCAG8, POU2F1, KIAA1217, PARVA, USP54, ATL2, CELF2, GRID1, LIMK2, WWTR1, GNAO1, VCAN, GFRA1, TESK2, SASH1, LTBP1, MOXD1, CCDC85A, FRMPD3, PHYHIPL, NPAS3, CD109, TCF7L2, RFTN2, ANKDD1A, PPP1R12B, SLC25A48, RDX, ATP13A3, UTRN, ALPK1, NCK2, SON, XYLT1, BAG3, JARID2, NHSL1, KLF12, CLIC4, PALLD, NRXN1, PRR16, OTUD7A, KCTD1, GRIA2, ADGRB1, CAMK2D, ACTB, DCHS2, DCUN1D1, FANCL, TBC1D4, MYO16, CP, MAP3K14, CNTNAP3B, ABCC4, NT5DC3, SYTL4, RALYL, EPB41L3, P4HA1, SNCA, SLC7A5, PTPN13, APLNR, GPC6, MT2A, PHACTR3

Column: 41593_2024_1791_MOESM8_ESM.xlsx-astR1-Top_genes_of_interest
Genes (10): ANGPT1, SLC38A1, VCAN, GPC6, TNC, CD44, ADAMTSL3, CP, CRYAB, AQP1

Column: 41593_2024_1791_MOESM8_ESM.xlsx-astR2-gene_1
Genes (687): DOCK5, LIMCH1, SPRED2, MBNL1, DAAM2, ATP2C1, CXCL14, MCF2L2, ALDH1L1, SHANK2, WSCD2, PTCHD1, HS3ST3A1, GATM, NDRG1, AHNAK, SEL1L3, ADCY8, HOPX, LRRC8D, LRRC4C, IGFBP5, PFKP, RTN4, ABCC4, HS2ST1, AKAP6, ZNF98, CCDC170, ZNF273, PHYHD1, GNAQ, GABRA2, USH1C, TIAM1, MAP7, CABCOCO1, CAMK1D, MACF1, CAMK2G, SLC24A3, RNF150, AQP1, TENM2, SRPX, CLIP2, ATP9A, TBC1D4, BICD1, ADD3, ADAM12, GASK1B, TTLL5, SFRP2, NLGN1, DPYSL3, LGR4, FSTL5, ENOX1, EPB41L2, LCAT, ARNT2, C2orf72, SH3GL2, MAN1A1, OSGIN2, TMEM47, PCSK5, SPATA17, TRERF1, GALNT18, GRAMD2B, UNC79, CRIM1, VWCE, PPP2R2B, CLU, KCNQ3, TMEM132B, PLCB1, CFAP47, LRP1B, DLGAP1, TOB1, AGT, TRIM9, ST6GAL1, APLNR, MAGI2, LPIN1, CLDN10, NDEL1, RAB3IP, GLI3, EGFR, HIF1A, EXPH5, ARHGAP6, FLRT2, ZCCHC24, CDH23, PI16, RAB31, MGAT5, EFEMP1, DNAH6, AEBP1, CDH2, ARMC3, EGF, KREMEN1, PBX3, NOL4, ARFGEF3, LAMA1, ASAP2, GLI2, PACRG, DNAH7, TENM3, CAPS, CHST11, CALCRL, SHISA6, COL27A1, EPHA4, SLCO3A1, IQCK, CA8, UBE2E2, GPAM, MSRB3, PPM1L, LRP8, ELMOD1, FRY, FYB2, CARMIL1, SPARC, PPFIA2, UBC, EDNRB, SGCD, NEXMIF, EMID1, DSCAML1, ZNRF3, PSMA1, MSX1, GRIA2, SLCO1C1, TRPM3, FRMPD2, RALYL, ELN, SNED1, APOLD1, LRIG1, ZNF804B, NFAT5, ID2, NKAIN3, RYR1, GNA14, DCLK2, USP54, CPEB4, ME1, ARHGAP42, BAALC, ONECUT1, RUBCN, KAZN, HPSE2, PDE3B, ILDR2, TOX, GRM3, INPP4B, H3-3B, KIF6, DDIT4, CDK2AP1, CFAP44, TGFB2, RERG, LHFPL6, MLLT3, L3MBTL4, DPP6, SMTN, GSN, ECE1, MERTK, TLK1, ARHGAP29, WDR49, ZNF704, KCTD8, B3GAT2, SHC3, CHD9, SLC35D4, STXBP6, LMNTD1, GFRA1, MT-CO3, BAIAP2, SLC4A4, CTNND2, RPGR, TMEM132C, DAPK1, CHI3L1, ID3, ALCAM, CADM1, PID1, PSD3, TRMT9B, DIO2, PARVA, RNF220, ACSBG1, NALCN, ENTPD2, GRIK4, DKK3, CRLF1, RASL12, PDE8B, SNTB1, STK17A, SASH1, C10orf90, VEGFA, S100B, FAM227A, SDC4, GRIN2C, PRKAG2, MEIKIN, LPAR4, PRDM16, RHPN1, CACNA1B, FZD3, KLHL32, SDC2, AGBL4, SLC16A9, POU6F2, RGR, SCG3, CXXC5, AGBL1, CADM2, GPRC5B, LMO2, CERS6, PDE4B, KIAA0930, SGIP1, IRAG1, VAV3, ATP13A3, STARD13, TRIO, PPP3CA, GPSM2, ADGRB3, WDR45, CD44, VIM, RORB, COLEC12, HSPB8, SLC24A4, HSPA1A, RGS20, KLF12, ATP8A1, PLXDC2, ZFP36L1, DRC11, EPHB1, KITLG, RFTN1, MAP2, RANBP3L, JAM2, TIMP2, RALGAPA2, DACH1, DPYSL2, TNC, ASRGL1, DST, CRYAB, AHCYL2, LIMS1, BRINP3, TMEM178B, SHB, KCNE4, ADGRA3, KCNN2, ATP1B2, PPP2R2C, DPP10, DOCK4, CEP85L, RFX4, SNRPN, DBI, JUND, RGS9, NAV1, UST, PRKX, RGS12, IQSEC1, MICAL3, CACNB2, C1orf21, SEMA5A, NLGN4X, OPHN1, GRM8, SOX5, OSBPL6, SMURF2, BCL2, HTRA1, KIAA1549L, SPATA13, GMPR, SPARCL1, MDGA1, ABR, CHN1, CDK17, KCNIP1, MAPK4, HUNK, MOB1B, DHRS3, DIXDC1, CDC14A, PRDX1, IL6R, VWA3A, SLC1A4, KIAA1217, AKAP12, RNF19A, CFI, MYO5C, SNORC, CMYA5, DLC1, MYO10, GAN, C8orf34, TSHZ2, PIK3C2A, SPOCK2, HS3ST5, ZFAND5, CACNA1A, ANTXR1, GJB6, GPC4, LSAMP, ACTB, SEMA3D, DIP2C, DGKG, AQP4, CALN1, MLC1, HSPA1B, DGKB, SHTN1, BMAL1, MAPRE2, GPHN, NHS, UGP2, CGNL1, ITGB4, ITGA2, TRAK1, OSMR, MOXD1, ADAMTS17, RNPC3, AKAP7, PRKG1, IFI16, LRRC8A, TNS1, DCDC1, PRKCA, SLC8A1, LRRIQ1, GNG7, KBTBD12, EPHA6, LDB2, RAMP3, HGF, SYNDIG1, GRID1, SEPTIN7, ANGPT1, SEC14L1, CORO2B, WIF1, P2RX7, FAM171B, STOM, SERPINI2, PLEKHG1, PTPRK, SNAP25, SLC6A11, EFR3A, SPAG1, SLC1A2, GRIA3, PSMG4, HNMT, EYA1, GRIA1, GRAMD1B, EFNA5, APBA2, TXNIP, XYLT1, ATOH8, CPEB3, DNM3, NEK11, NHSL1, SYNM, PIR, WNK2, CERK, ENAH, SSBP2, PHF21B, HIP1R, ANXA1, PTN, PRDX6, RIPK2, SEC11C, CACNB4, ANKFN1, BMPR1A, PLPP1, NCEH1, DYNC2H1, SEMA3A, GALNT2, MICALL2, OLFM2, PPP1R12A, MVB12B, ADGRL3, PLIN5, KCND3, CCK, SYT17, PRPSAP1, FGFR2, MACROD2, TMOD2, MEIS2, LRRC3B, SLC7A10, HS6ST3, GPR137C, BRINP2, ENTPD1, SLC44A1, PIP5K1B, CNKSR3, PLPP4, NMT1, ASPH, AZIN1, NRXN1, FRMPD4, SEMA6A, KCNJ3, GFPT2, PTPN13, GLUL, PLEC, MTDH, SEMA3B, GSE1, PALLD, PLEKHA6, NTRK3, ZNF609, FRMD4A, ZFHX4, GPM6A, UNC5C, SYNE1, CABLES1, CBX5, SH3RF3, CFAP70, NFATC2, KANK1, EPB41, ABCD2, CEP126, ALK, KIF21A, MAOB, GUCY1A1, SPOCK1, GEM, SORCS2, ANKRD28, LRAT, PREX2, SMAD9, PHACTR3, MT1H, SAMD4A, SLC38A1, CCDC85A, MAST4, DPYD, CCDC14, MATN2, ARMH1, CADPS, EEF2K, DDHD1, CYP4F12, GALNT7, HSP90AA1, VCAN, STXBP5L, TAB2, LMO3, HSPB1, ARHGEF4, SPTAN1, FBXO2, PCDH17, FAT3, JUNB, PDK4, NUPR1, PRRX1, JAZF1, LIFR, ST3GAL1, HYDIN, LIX1, RGS6, PPM1K, GFAP, BICC1, COL5A3, TBC1D1, CD47, PSAP, NCK2, ST6GALNAC3, ATF7, RYR3, PFKFB2, MT-ND3, DRC1, SEZ6L, TSPAN7, LAMA2, TMTC2, PLCB4, TJP2, EGLN3, RIMS1, FANCL, PHYHIPL, DISP3, STXBP5, DIPK2B, SLC7A2, RBFOX1, DCLK1, ARRDC4, FABP7, LPP, SYTL4, TPD52L1, ZC3H12C, ALDH1A1, GPD2, CTXND1, SOX9, FAM184A, EPAS1, PLCE1, ARHGAP24, CFAP54, MEF2C, ANO5, GPC6, TMEM108, RORA, FNDC3B, ARHGEF10, GALNT15, SLC1A3, PPFIA1, ERBB4, CFAP43, PDZD4, RHOJ, RGS22, SEMA6D, NRP1, SH3RF1, KIAA1755, SPECC1, CACNA2D3, CDH4, FBN1, TUBA1A, SPRED1, NUP188, ATRNL1, SYNPO2, ITSN1, ROBO1, STK17B, GRK3, ATP1A2, ZSWIM6, MAN1C1, SORBS1, UBASH3B, CYB5B, SLC35F1, CCDC30, PKNOX2, GPC5, FBXL7, DNAJC1, UNC5B, ITM2B, CTIF, SAMD11, PRNP, TOGARAM2, ADGRV1, SSX2IP, GPM6B, FOS, NCAN, APP, MT1G, CFAP210, SLC6A1, PLEKHA5, ATP2B4, ITGBL1, JUN, CDH10, SFMBT2, ARHGEF12, ESRRG, DGKZ, OTUD7A, SLC20A2, TMEM123, NEO1, CAMK2B

Column: 41593_2024_1791_MOESM8_ESM.xlsx-astR2-Top_genes_of_interest
Genes (10): FOS, UBC, SPARC, KCNN2, AQP4, DPP10, TJP2, HSPB8, GRIA1, GFAP

Column: 41593_2024_1791_MOESM10_ESM.xlsx-Sheet1-Gene_symbol
Genes (12): SLC1A3, CRYAB, GLUL, ALDH1L1, SLC1A2, AQP1, AQP4, GJA1, MAOB, HSPB1, GFAP, CD44
